Source: Rummagene, which extracts columns of genes from supplementary tables. Genes are given as human symbols even where the study used another organism, and not in the table's order.

Genes (8): CSF1R, FLT1, FLT3, FLT4, KDR, KIT, RET, TEK
Column: 1756-8722-2-33.nxml--Related_RTKa
Caption: design, by incorporating an N, N'-diaryl urea moiety at the C4-position of 3-aminodazole (Figure **1**)  Kinase inhibition profile of ABT-869 (with permission adapted from Molecular Cancer Therapeutics 2006;5:995–1006)KinaseSRCIGFRINSRLCKEGFRHCKCMETLYNFYNFGR

Genes (9): EGFR, FGR, FYN, HCK, IGF1R, INSR, LCK, LYN, SRC
Column: 1756-8722-2-33.nxml--Ser_Thr_Kinasesb

Paper: PMC2729745
